Paper: PMC12291258
Gene lists read by software from the paper's tables and supplementary files (Rummagene). Names were converted to human gene symbols, whatever the organism studied; row order is not kept.

Column: 13059_2025_Article_3692.nxml-Table_1-Model
Genes (21): ABL1, ASAH2B, CDC27, CFAP65, CLTCL1, DENND3, ERBB4, EYS, GGCT, KIF17, LMBRD2, MSTO1, PDGFB, PROS1, PSAT1, RAD51B, RIPK2, SLC16A1, TP53, XPNPEP1, ZNF268

Column: 13059_2025_3692_MOESM1_ESM.xlsx-Table_S4-Table_S4_Top_100_predictive_CD_genes_NN_biosparse
Genes (99): ACOX2, ADARB2, ADCY2, ADCY7, ADCY8, AKT2, ARF1, ARHGEF12, ARL5A, ASB10, ASPM, ATIC, ATP1A4, C4B, CACNA1D, CAT, CEBPZ, CLTCL1, CPZ, CREB3L1, CRKL, CTBP2, CYTH4, DHFR, DLG4, DNAJA4, DPYD, ENTPD5, ERV3-1-ZNF117, FGFBP2, GNAI1, GNAS, GUSB, HGF, HLA-B, HLA-DRB5, HSD17B12, HSD3B7, HTR3A, IFRD2, INPP5D, INS, ITGAM, ITGB2, ITPR3, JAK3, KIF17, KIF2A, KIF7, LAMA4, MAML3, MAPK1, MAZ, MPHOSPH6, MYH10, NDEL1, NMD3, NME7, NTRK1, OAS3, OGFOD2, PDE4D, PDGFB, PIK3CA, PLA2G4C, PLA2G4F, PLCB1, PLCB2, PLCB4, PLCG2, PLPP4, PNPLA6, PRKACA, PRKCB, PRPS1, PSAT1, PTK2, RASSF6, RB1, RFNG, SCTR, SLC12A9, SLC24A2, SLC37A3, SMAD3, SRL, ST8SIA3, SYNE2, TCEA3, TEP1, TNPO1, TP53, TSEN34, UGT2B17, UTS2B, WWP1, XDH, ZDHHC21, ZNF718

Column: 13059_2025_3692_MOESM1_ESM.xlsx-Table_S5-Table_S5_Top_100_predictive_UC_genes_NN_biosparse
Genes (100): ABL1, ACACB, ACSL3, ACSS2, ACTG1, ADCY4, ADCY7, ADCY8, AGXT, AKT1, ALDH1B1, ALDH3A2, ALDH9A1, ASS1, ATP6V1B1, BCAT1, BCL2L1, C7, CD4, CD40, CNGB1, COL3A1, COL4A4, COL4A6, CPEB4, CTBP2, CTPS1, CUL1, CYP21A2, DHFR, DLG4, DNAH10, DROSHA, F12, GGCT, GNG7, H2BW2, HLA-A, HLA-C, HLA-DRB1, HSD17B12, IFNA10, IGF1R, INPP5D, INS, ITGB2, ITPR3, JUN, KIF17, L3HYPDH, LAMA4, LDHB, LIMD1, MAN1A1, MAPK1, MAPK11, MAPK13, MET, MTMR7, MYD88, MYH10, MYH14, MYH6, NCEH1, NME4, NTRK1, OAS3, PAK6, PARD6G, PDE10A, PDE2A, PDE4D, PIGN, PLA2G2C, PLCB1, PLCB2, PLCB3, PLCG2, PNLIPRP2, PRKACG, PRKCB, PSAT1, PTK2, RAPGEF5, RASSF6, RFK, RHOA, RPS12, RPS26, SCTR, SOS2, TAF6, TEP1, TIGAR, TP53, TPI1, UGP2, UGT1A1, ZNF682, ZNF718

Column: 13059_2025_3692_MOESM1_ESM.xlsx-Table_S6-Table_S6_Top_100_predictive_CD_genes_NN_DO
Genes (85): ABLIM1, AGFG1, AGTPBP1, AKT3, ATF7IP2, ATP6V1B1, BPIFC, CCDC30, CCL20, CCNY, CDC16, CDC27, CDC6, CDKAL1, CDKL5, CFAP65, CNOT7, DARS2, DCST2, DENND3, DLAT, DPAGT1, DSG2, EFCAB6, ELMOD2, ENO4, EPYC, EXOC6B, EXOG, FAM162B, FBXO11, FBXO7, FOXD4L3, GEMIN2, HBA2, HIBCH, IDO1, IGF1R, KLK7, KMT2E, KXD1, LEMD3, LENG9, LMBRD2, MED29, MSTO1, MTTP, NCOR1, NF2, NFU1, NIPBL, NKAP, NOTCH2, OR6C76, OR8K1, POTEH, PRAMEF1, PRPF18, RAB19, RBM34, RSF1, SAMD13, SARAF, SLC3A2, SLC9A6, SLU7, SMIM7, SPATA18, SSBP3, STARD6, SYCP2, SYNJ2, TMIE, TRRAP, TUT4, UBXN2B, UNC50, VDR, YARS2, YWHAE, ZDHHC11B, ZFP62, ZNF283, ZNF708, ZNF717

Column: 13059_2025_3692_MOESM1_ESM.xlsx-Table_S7-Table_S7_Top_100_predictive_UC_genes_NN_DO
Genes (86): ABCB5, ABCF1, ANKFN1, AQP7, ASAH2B, ATF7IP2, ATOSB, ATP6V1B1, B4GALT2, BIRC3, BOC, CASP7, CCNE2, CDC25A, CDC27, CFAP65, CHD3, CIDEA, CLYBL, COL18A1, COL6A5, CRLF1, CRY1, DCAF8L2, DDX5, DEFB126, DEFB132, DENND3, EIF2B2, ELP6, ERI1, FAF1, FBXO7, GARNL3, GJC2, GOLGA6A, GPATCH11, HERC4, HIBCH, HOOK3, HYAL1, KIF1A, KLK7, KRABD5, KRT20, LRRC43, LRWD1, MEMO1, MS4A10, MSTO1, MTTP, NABP2, NFU1, OPTC, OR13C2, OR8K1, PACRG, PCDH12, POMZP3, PRDM1, PTBP3, PTEN, PYM1, RBMXL1, SCUBE3, SEMA3A, SERINC1, SH3BP1, SH3YL1, SLC16A1, SLC41A3, SPAG4, SPIDR, SSBP3, STRBP, TMEM179, TRAF7, TRIM49D2, TRPM1, UNKL, VDR, ZDHHC11B, ZFP62, ZNF283, ZNF480, ZNF708

Column: 13059_2025_3692_MOESM1_ESM.xlsx-Table_S9-Unnamed_2
Genes (73): ACVR1, ADRA1D, AFF2, AFG2A, ALG10B, ARL14EP, ASIC5, AUTS2, BCAS3, C10orf90, C4orf33, CBLN2, CCDC178, CLNK, CNTN5, COXFA4, CTIF, CTTNBP2, DCT, DLG2, DPP10, EPHA7, ERBB4, ERCC8, EYS, FSTL5, FUT9, GALNTL6, GBE1, GNAQ, INSM2, KCNH8, KCNT2, LOC100533997, MACC1, MAF, NLN, NMNAT3, NYAP2, PARP8, PIBF1, PLCB4, PRIM2, PRKCE, PRKD1, PROS1, PTN, PTPRG, RAB5A, RAD51B, RBMS3, RIPK2, ROCK1, SLC18A2, SLC7A11, SLIT2, SNTG1, SPAG16, ST3GAL1, SUMF1, TAB3, TBL1XR1, TEX10, TMEM255B, TRAM1, TTC6, TUSC1, UGT8, VTA1, WDR11, XPNPEP1, ZNF268, ZNF619

Column: 13059_2025_3692_MOESM1_ESM.xlsx-Table_S10-Table_S10_Top_100_predictive_CD_genes_CNN_HC
Genes (94): AFF2, AKAIN1, ANKRD6, ARHGAP5, ASIC5, ATP4B, AUTS2, BCAS3, C4orf33, CBLB, CBLN2, CDKN3, CERS3, CLIC5, CNTNAP5, COXFA4, CTIF, CTTNBP2, DCC, DCT, DLG2, DPP10, ELOVL4, EPHA5, EPHA7, ERBB4, ERCC8, EYS, FHIT, FLRT2, FSTL5, FUT9, GALNTL6, GBE1, GNAQ, GRIK2, GRM5, IL15, INSM2, KCNH8, KCNT2, KHDRBS2, LARP1B, LDB2, LOC100533997, MACC1, NCKAP5, NEK11, NHS, NLN, NMNAT3, NOA1, NYAP2, PARP8, PCDH15, PIBF1, PLCB4, POTEB2, PRIM2, PRKD1, PROS1, PTPRG, RAB5A, RAD51B, RALYL, RIPK2, ROCK1, RTTN, SLC7A11, SLCO3A1, SLCO6A1, SLIT2, SPAG16, SPANXN5, ST3GAL1, SUMF1, TBL1XR1, TENT5D, TEX10, TMEM135, TMEM255B, TMTC2, TNR, TRAM1, TRHDE, TTC6, TUSC1, UGT8, VSTM2A, VTA1, WDR11, XPNPEP1, ZNF268, ZNF619

Column: 13059_2025_3692_MOESM1_ESM.xlsx-Table_S11-Table_S11_Top_100_predictive_UC_genes_CNN_HC
Genes (94): ACVR1, ADRA1D, AFF2, AFG1L, AFG2A, ALG10B, ARL14EP, ASIC5, ASTN2, AUTS2, BCAS3, C10orf90, C4orf33, CBLB, CBLN2, CCDC178, CERS3, CLNK, CNTN5, CNTNAP5, COXFA4, CTIF, CTTNBP2, DCC, DCT, DLG2, DPP10, EPHA5, EPHA7, ERBB4, ETAA1, EYS, FOXR2, FSTL5, FUT9, GABRA2, GALNTL6, GBE1, GNAQ, GNAT3, GPAT3, INSM2, KCNH8, KIF2B, LARP1B, LIN7A, LOC100533997, MACC1, MAF, MPDZ, NCKAP5, NLN, NYAP2, PARD3B, PARP8, PCDH15, PDZD2, PIBF1, PLCB4, PMP22, PRKCE, PRKD1, PROS1, PRUNE2, PTN, PTPRG, PTPRT, RAB5A, RAD51B, RBMS3, RIPK2, SEPTIN7, SLC18A2, SLIT2, SNTG1, SPAG16, SUMF1, TAB3, TAFA4, TBL1XR1, TENT5D, TEX10, TMEM255A, TMEM255B, TMTC2, TRAM1, TTC6, TUSC1, UGT8, WDR11, XPNPEP1, ZNF268, ZNF407, ZNF770

Column: 13059_2025_3692_MOESM1_ESM.xlsx-Table_S12-Table_S12_Differential_expression_results_for_top_predictive_genes_of_NN_biosparse
Genes (8): ABL1, CLTCL1, GGCT, KIF17, PDGFB, PLCG2, PSAT1, TP53

Column: 13059_2025_3692_MOESM1_ESM.xlsx-Table_S13-Table_S13_Differential_expression_results_for_top_predictive_genes_of_NN_DO
Genes (8): ASAH2B, CDC27, CFAP65, DENND3, LMBRD2, MSTO1, SLC16A1, VDR

Column: 13059_2025_3692_MOESM1_ESM.xlsx-Table_S14-Table_S14_Differential_expression_results_for_top_predictive_genes_of_CNN_HC
Genes (8): ERBB4, EYS, PRKD1, PROS1, RAD51B, RIPK2, XPNPEP1, ZNF268

Column: 13059_2025_3692_MOESM2_ESM.pdf-1-Model_1
Genes (10): AKT3, FAT1, FPR1, NUBP2, PIK3R2, PLA2G3, SPHK1, TNFRSF10A, TNRC18, UGT2B28

Column: 13059_2025_3692_MOESM2_ESM.pdf-1-Model_2
Genes (10): AKT3, FOCAD, IRAK1, LVRN, NUBP2, PLA2G3, SPHK1, TNFRSF10A, TNRC18, UGT2B15

Column: 13059_2025_3692_MOESM2_ESM.pdf-1-Model_3
Genes (10): CACNA1C, FAT1, HHLA2, NUBP2, PLA2G3, PLA2G4F, SPHK1, TNFRSF10A, TNRC18, UGT2B15

Column: 13059_2025_3692_MOESM2_ESM.pdf-1-Model_4
Genes (10): AKT3, ARSD, FAT1, FPR1, IRAK1, LVRN, PLA2G3, SPHK1, TNFRSF10A, TNRC18

Column: 13059_2025_3692_MOESM2_ESM.pdf-1-Model_5
Genes (10): CASP8, FOCAD, HHLA2, NUBP2, PIK3R2, PLA2G3, SPHK1, TNFRSF10A, TNRC18, UGT2B15
